Paper: PMC9722707
Gene lists read by software from the paper's tables and supplementary files (Rummagene). Names were converted to human gene symbols, whatever the organism studied; row order is not kept.

Column: 41598_2022_Article_25144.nxml--Affected_Gene_s
Caption: CADD pathogenicity scores with their frequency on the retrieved 38 AAA-gene association studies (Table **2**)  Top 20 upregulated SNPs from the retrieved AAA gene association clinical studiesKLK1IL-6ABCA1MMP-2TNF-αELNCRPTGFB1CNTN3TLR3CDKN2B, CDKN2B-AS1TLR9LRP1MMP-9SLC30A8MMP-13AGTR1
Genes (15): ABCA1, AGTR1, CNTN3, CRP, ELN, IL6, KLK1, LRP1, MMP13, MMP2, MMP9, SLC30A8, TGFB1, TLR3, TLR9
